Paper: PMC8103673
Gene lists read by software from the paper's tables and supplementary files (Rummagene). Names were converted to human gene symbols, whatever the organism studied; row order is not kept.

Column: v1.xml-Table_3-Antigen
Genes (11): CFTR, CLDN15, CLDN7, OCLN, SLC12A2, SLC15A1, SLC26A3, SLC5A1, SLC6A19, SLC9A3, TJP1
